Paper: PMC1779392
Gene lists read by software from the paper's tables and supplementary files (Rummagene). Names were converted to human gene symbols, whatever the organism studied; row order is not kept.

Column: ar2024.nxml--Genes
Caption: Total RNA (**1**)  Primer sequences used to detect mRNA in mouse costal cartilage explantsHPRTCOX-1COX-2COX-3cPGESmPGES-1mPGES-215-PGDH
Genes (5): PTGES2, PTGES3, HPRT1, PTGES, PTGS2
